Paper: PMC9843891
Source: Rummagene, which extracts columns of genes from supplementary tables. Genes are given as human symbols even where the study used another organism, and not in the table's order.

Column: 12864_2022_Article_9088.nxml--Symbol
Caption: 7500 system (Thermo, USA). The primers were designed using the online platform Primer 3.0 (https://bioinfo.ut.ee/primer3–0.**4**)  Primers used for the qRT-PCR validationsmad2–3smad4ANX12CHK1MCM3CCNA2MAD2CDK1CCND1FGF12MMP3PDGFA
Genes (12): GNS, RCN1, FMOD, VTN, NAV1, TAGLN, ANXA1, FDX1, MMP3, COL11A1, CPN1, FCGBP

Column: 12864_2022_Article_9088.nxml--Gene
Genes (7): CHEK1, CDK1, FGF12, PDGFA, CCND1, MMP3, CCNA2

Column: 12864_2022_9088_MOESM12_ESM.xlsx-Sheet1-Unnamed_2
Caption: were upregulated and 100 were downregulated in AF (Fig. 6c & d, Supplementary Table S**9**)  Additional file 12: Table S9. The differentially expressed proteins between normal and atretic follicles
Genes (82): MED1, TAGLN, CCNT1, AKAP1, MMP3, USE1, CNDP2, DNAJC3, GNMT, UTP18, HBZ, A2M, EIF2S2, DIDO1, RAB3A, S100A10, CPN1, AKR1D1, SNX4, ENPP2, SCLY, EEF2, CYLD, RNGTT, RBM33, RABGGTB, AMH, PODXL2, CAPG, ADAMTS13, TSPAN8, SPTA1, GNS, NAMPT, PAK4, IPO13, DESI1, SCN2A, BCKDK, TBL2, PLS3, PID1, F13A1, NXN, CD44, ALDH5A1, MYL4, YIF1A, ARL3, SRCAP, MMP9, FABP3, HNRNPA2B1, DAB2, LRP1, CARHSP1, PCSK5, RNF114, PLIN3, HSPB7, PRRC2A, NUP43, NHS, FANCI, MMS19, NFKBIE, MYLK, VPS29, ANXA5, NDUFA9, AHNAK, NCSTN, ARHGAP10, MYL3, ANXA1, TPCN1, VTN, AMBP, LPXN, TTC4, PTN, CA2

Column: 12864_2022_9088_MOESM8_ESM.xlsx-Sheet1-Unnamed_19
Caption: difference in mRNA expression between AF and NF groups (Fig. S1). A total of 9**5**  Additional file 8: Table S5. The differentially expressed genes between normal and atretic follicles
Genes (183): CARD9, SCN5A, TEC, CLEC4E, PBK, SMC4, AQP9, NPBWR1, TGM4, MTNR1B, MMACHC, LHCGR, ACTA1, ACTG2, CCND1, TRIM47, MAFB, GRIA1, ECEL1, MATK, ECPAS, HRH3, XRCC1, VIM, SLC4A8, MMP3, CPA2, ADAM28, ADAMTS18, CPN1, ITGA11, NEB, BTC, CNTFR, ANXA1, NKX3-1, VIL1, HOMER1, SLC46A3, CCN1, IRS2, VTN, CHEK1, TAF10, PTPRU, CHRNA7, TAF4, PTCH1, HPX, VIPR1, TRIM66, COX16, AKAP13, CMKLR1, SFRP2, CPZ, NXN, PRKX, ARHGAP19, RDH12, ADAMTS3, CD36, HERC3, VSNL1, NTN1, CTSS, CREB3, ERI2, PHACTR3, SPR, TTN, PTTG1, GNG7, GPR65, FTH1, MEF2D, TOP2A, CLEC1B, PRCP, WAS, PFKFB3, ARHGEF10, SMAD4, COLEC10, CD59, LRP2, FDXR, SLC43A2, CENPK, DNASE2, MBP, ADRA2A, HP, PDGFA, CENPF, C6, SLC46A2, CES1, NEK2, DCN, KL, ASPN, KCNMB1, CCT2, ABCG1, MYL4, CLIC5, CDK2, HUNK, NDUFA12, CFB, PPL, NAV1, GPC5, MMP7, PREX1, CDH3, CD8B, TAGLN, PRSS12, MSC, TPM1, GNG4, LCAT, FGG, COXFA4, CENPA, GRIK1, ALG14, SELENOI, CARD11, CENPE, KCNK13, TPM4, AGTR2, TLR7, TREM2, FMOD, PTCH2, NOS2, INHA, PSMA2, ARL4A, WIF1, CCNA2, SCARB1, NTNG2, MMP13, ASB2, MRPS28, CLEC3B, AADAC, IGH, CP, GNS, CRABP1, CACNA1C, RAP1GAP2, ZP3, MCM3, AQP3, WASF2, GPNMB, CACNA1D, VTI1B, CDCA8, PSMB2, TBX18, CEP78, DNMBP, KCNMB2, STAMBPL1, BCHE, ABCA1, SLC16A7, HCK, BMF, CTSC, S100G, KCNQ4, POLE, IHH, HSD17B1
